Paper: PMC12044937
Gene lists read by software from the paper's tables and supplementary files (Rummagene). Names were converted to human gene symbols, whatever the organism studied; row order is not kept.

Column: 12885_2025_14212_MOESM9_ESM.docx-0-Gene
Genes (8): BGN COL1A1 FN1 GAPDH PRRX2 TGFB1 TGFB2 TIMP1

Column: 12885_2025_14212_MOESM10_ESM.csv--Unnamed_0; 12885_2025_14212_MOESM10_ESM.csv--gene
Genes (128): A2M ACTG1 ADIRF ALDH2 APOE ARL4C ARL6IP1 ARPC1B ATF3 BAG3 BGN BST2 BTG1 CAV1 CCN2 CD81 CDH11 CDK2AP1 CDKN1A CFH COL1A1 COL1A2 COL3A1 COL5A1 COL5A2 COPZ2 COX4I2 COXFA4L2 CPM CRIP1 CRISPLD2 CTHRC1 DNAJB1 EGR1 EPAS1 EVA1B FABP5 FAP FKBP5 FN1 FOSB FOXD1 FXYD6 GJA4 GNAS GPX3 HEXIM1 HIGD1B HSP90AA1 HSPA1A HSPA1B HSPB1 HSPE1 HSPH1 IER5L IFI27 IFITM1 IGFBP5 IRF1 ITGBL1 JADE1 JUN JUND KIAA0040 KLK2 KLK3 KRTCAP2 LAMP5 MARCKS MICOS10 MMP11 MT1E MT1M MT1X MT2A MXRA7 MYH11 MYLIP NDUFA13 NNMT NR4A1 OLFML2B OSTC PDK4 PDLIM2 PDLIM3 PLPP3 POSTN PPIB PPP1R14B PPP1R15A PRDX4 PRSS23 RASD1 RBP1 RCN3 RGS5 RHOB RPL13A RPL17 RPL27A RPL31 RPL36A RPS10 RPS17 RPS20 S100A10 S100A11 S100A4 SFRP2 SOD3 SPARCL1 SULF1 THBS2 TIMP1 TMSB4X TNFAIP6 TPM1 TUBA1A TWIST1 UACA UBB VCAN VEGFB VIM ZBTB16 ZFP36 ZFP36L1
